Paper: PMC1852312
Gene lists read by software from the paper's tables and supplementary files (Rummagene). Names were converted to human gene symbols, whatever the organism studied; row order is not kept.

Column: 1471-2164-8-71-S1.xls-Table_2-Unnamed_31; 1471-2164-8-71-S6.xls-Plan1-SOM_clustering; 1471-2164-8-71-S3.xls-Table_3-Unnamed_25
Caption: Additional file **1**  Additional file 1SUCAST SAS showing differential expression in response to the applied treatments. The table lists all SAS whose expression was enriched or decreased in both biological samples for each experimental point. The plus sign indicates that the SAS expression is up-regulated, the minus sign indicates that the gene expression is down-regulated. The asterisk indicates that the SAS identity was not confirmed by re-sequencing. The table also shows the expression profile of these genes in six sugarcane tissues (**revised from [27]). The last four columns indicate the SOM groups in which these SAS were included (numbered according to Figure 1). The expression data for sugarcane tissues were inferred from microarray hybridizations of tissue samples against a common reference constituted by an equimolar mixture of the tissues sampled [27]. FL = flowers, LB = lateral buds, LV = leaves, RT = roots, IN1 = first internodes, IN4 = fourth internodes, PD = phosphate deficiency, H = inoculation with Herbaspirillum spp., GD = inoculation with Gluconacetobacter diazotrophicus  Click here for file
Genes (5): C2, C3, C4A, C5, C6
